Gene lists read by software from the paper's tables and supplementary files (Rummagene). Names were converted to human gene symbols, whatever the organism studied; row order is not kept.

Genes (19): ADORA1, BDKRB1, BDKRB2, BIRC3, C3, CCL20, CCL5, CXCL1, CXCL10, CXCL2, CXCL8, GPER1, IL1B, IL6, NFKB1, RELA, S1PR5, SAA1, TNF
Column: KBIE_12_1987081.nxml--Gene_symbol
Caption: BDKRB2, GPER1, S1PR5, BDKRB1, CX3CL1, and ADORA1 have significant differences in the two databases (**Table 3**)  The most significant upregulated and downregulated genes in DEGsCXCL8RELACXCL1TNFNFKB1CXCL2C3SAA1CCL5CXCL10IL6CCL20IL1BBDKRB2GPER1S1PR5BDKRB1CX3CL1BIRC3ADORA1

Paper: PMC8806911
